Source: Rummagene, which extracts columns of genes from supplementary tables. Genes are given as human symbols even where the study used another organism, and not in the table's order.

Genes (22): AICDA, AURKA, EPHA2, PCGF2, ZBTB16, VEGFA, SP1, PPARG, NDRG2, RAC1, HMGCS2, HDAC1, NFATC1, CDKN2A, FBXW7, JUN, ZBTB17, WRN, CREBBP, STAT5A, IFNG, PRL
Column: 1471-2105-9-S9-S11.nxml--ObjectName
Caption: possibly regulate up to 15% of all genes[43] are expected to complicate DRE. Table **2**  Identifying directional relationships in MEDLINE for the gene c-mycProcessAnaplasiaAngiogenesisBreast cancerCell growthCervical carcinomaDNA DamageDNA repairMedulloblastomaTumorigenesisChemicalRapamycinReactive oxygen speciesValproic acidGeneAICDAAURKACalcineurinCDKN2ACREBBPEPHA2FBXW7HDAC1HMGCS2IFN-gammaJUNNDRG2NFATC1PCGF2PPARGPRLRAC1SP1STAT5ATelomeraseVEGFAWRNZBTB16ZBTB17Zfp472

Paper: PMC2537562
